Paper: PMC11962396
Gene lists read by software from the paper's tables and supplementary files (Rummagene). Names were converted to human gene symbols, whatever the organism studied; row order is not kept.

Column: mct-24-0306_supplemental_table_2_suppst2.pdf-0-Gene_Symbol
Genes (8): BBC3, CDKN1A, FAS, GADD45A, GDF15, IPO8, MDM2, TNFRSF10B
